Paper: PMC9439955 (part 2 of 3)
Gene lists read by software from the paper's tables and supplementary files (Rummagene). Names were converted to human gene symbols, whatever the organism studied; row order is not kept.

Column: 41564_2021_1049_MOESM4_ESM.xlsx-SupTable17-Gene_Name
Caption: Supplementary Tables 2–13,15–17,19–31,33,34,38–53
Genes (1053): ANKRD37 GNA13 CARD14 WHRN ZNF823 DUSP8 CLEC4D PTGIR CCIN IGSF8 CACYBP TNNT1 RPP40 APBB3 CD38 PHF13 HBM ISG20 PRXL2B TMEM266 TXNIP BTG3 CCR3 TCOF1 NFIL3 TRMT10A PDK4 SYN3 P2RY1 MYBL2 B3GNT8 NECTIN2 MCM8 MEX3B P2RY2 ZNHIT2 PXMP4 SPESP1 MYH10 SH3BP5 MAGEH1 MXI1 UPP1 FANCF PLAAT3 SRI MYL11 MALSU1 DDX60L EPHX3 C1QC RFX2 PEBP4 CTH ZC2HC1B ATP13A3 PDE4A RGS7 PRR16 CCNG2 SERPINB9 ZBTB9 CLSTN3 UNC5B SACK1H HS6ST3 ORAI1 SPNS3 CMC2 ANP32D ZNF48 LAP3 RFX8 PEX11B NPIPA5 GAS2L1 SLC33A1 ANGPTL6 FAM43A BRF2 FCER1A PAQR8 KLF2 HSD17B14 SERPING1 PLD4 IER2 LOXL4 TSSK3 AVPI1 NRG1 CCL7 BORCS6 KYNU ABI3 RNF113A SUPT3H CDCA4 TCN2 PWWP2B SPP1 TMC6 CFAP45 CD52 CMTR2 IRF5 MIS18A MAFF HMGCR SIRT4 SLC39A8 IL12RB1 ASF1B CRB2 H2BC5 ABCA1 ANKRD9 KLHDC8B CXCL8 STEAP4 LONRF1 C11orf21 PPP1R18 SLFN12L PDRG1 MIS18BP1 ZDHHC7 PYGM CARD11 CNBD1 MPIG6B PNP CREM CAMK2G HPS6 GEMIN6 MS4A1 KREMEN1 GABARAPL1 FANCL TPRG1 P4HA2 BCL6 CASP2 RYR1 NSUN5 ZNF354A ASTL ARID5A TOP1 MCTP2 PLIN2 KBTBD7 CYP1B1 TOP1MT SLC30A1 CAMK1G SPRED2 SERPINE1 KLRG1 GALNT17 LONRF3 ENHO IL1RN RNASE2 PAOX CELF1 SLC17A9 AGAP4 MTMR7 HAS1 GRIK4 IQCJ-SCHIP1 HELZ2 LIPM RHEB GBP1 RDH12 RAPGEFL1 AASDHPPT STEAP1B IFITM5 APOBEC3A SLC30A4-AS1 SLC7A5 THRA TRIM39-RPP21 SYAP1 CLEC17A BCL2A1 ZMYM3 ARHGEF2 ACOD1 ING1 ACY3 CCZ1B ZNF441 TNFRSF12A RAB9A ZNF331 KDM6B PHAX TRAF3IP3 TBCC GABPB1 ATP2B1 NIF3L1 PLEKHG6 SERTAD3 TRIT1 ACYP1 TMED5 DDO ARMC5 EPGN FAAP24 LIPT2 JUN EFCAB8 FAM117B SLC35F3 TRAFD1 SLC2A14 ALDH1A2 SMN2 ACSL1 LAMC1 RAB11FIP1 GIMAP4 REC114 LAMB2 SPATC1L SPINT1 VPS37C CISD1 APBB1 COL9A3 EDN1 FAM117A ZNF408 INSL3 UAP1 CHST8 MEX3D ADNP2 NEDD9 ETS2 HLX COL9A2 CMKLR1 IMP3 CLU SLC25A47 HSPH1 CDC42EP1 IL18RAP CRYZ MRM2 NSUN4 DSC2 NFKB1 HMGB3 PCP4L1 TGM2 C1QB MTHFD2 TIMM21 DHX34 SLCO4A1 PADI6 IL1R2 FAM20A PHOSPHO1 KCTD7 APOL4 GJC2 KLF12 SGMS2 LY9 ZNF703 ANKRD28 SLC1A5 TMEM52B SPON2 PDCD1 TIGD3 KAZALD1 CD79B ARL8B TMEM255B EHD4 FOSL1 BBS10 LGALS12 LTF PDCD1LG2 SLC45A3 RPUSD2 MS4A4A MAMLD1 MCEMP1 DOCK4 H2AC8 CCNH CLEC4G HTRA4 PDE4B ZFP14 IL18R1 CLEC4E MASTL APOL1 ADM CD69 MTHFD2L SPECC1 LSMEM1 RAB38 RYR2 YJEFN3 ADGRD1 DNAAF1 FCER2 MT1E LHFPL2 ZNF718 NT5C3A MTNAP1 TMEM167A AIM2 BTBD19 PSMC3IP TSNARE1 CFAP53 TEX22 ZBTB34 CDKN2AIP ZDHHC1 MFAP4 HDAC9 TSPOAP1 EGR3 NAB2 PANX2 SLPI HS3ST3B1 ITGAE NLRP9 CSF1 SPATA31G1 UBXN10 IL1R1 CXCL16 ITGB8 SPAG4 SNAPC1 ERCC8 MCRIP2 CWC25 DPEP3 PHLDA1 SLC16A10 KMO E2F2 CLPX HOOK2 TGIF1 RUMY4 CLCN1 CR1L MAPK13 ULBP2 MRPL17 ARL5B LMOD2 OASL MIEF1 GCH1 TMEM119 GK SLC2A3 LIPN RIN1 LYPD3 SERTAD1 MELTF GPR35 MAPK6 KLHL11 NLRP3 CLBA1 DNAAF11 GPX3 SNAPC3 SGSH ID1 RNASE3 HLA-G KLHL2 MAPK8IP1 SLC22A1 MELK TMEM273 KIFC3 NAPG ERRFI1 PTGS2 MTFMT DACH1 GBP5 WASF1 UPB1 CD300LD CNIH2 TIAM1 SAMSN1 HSPA1B FRAT1 ALPL SDC2 PCBP3 CD70 SIRAL2 SPINK4 RGMA MAP1LC3B2 PLPPR3 KCNG2 RP9 NRIP1 THBS1 ULK1 GBP2 POMC PAM PRDM1 PPFIA4 TREML2 GIP MSR1 S100A2 MOCS3 PLAGL2 IFIT5 GLS ANPEP PRDM8 CCL3L3 DEPTOR SPRY1 RIPK2 PPARG ADORA2B MICB KBTBD11 CD274 TMEM11 SERPINB2 ISY1-RAB43 EPOP ARID3A H2AC6 APOA2 SHISA4 DOCK3 ARHGEF17 RHOB SGK1 MRPS30 DIPK1A CASP4 TMEM106A PI3 ADO RPP25 PDCD5 PDE2A DRC4 AMDHD1 MAX PLEKHG2 HDHD5 RUNDC1 GIMAP7 IL34 S100A11 KCNC3 METTL1 DYRK1B CD244 PRKN ALOX5AP CALHM2 QSOX1 KLF5 RASA2 RNF166 LRRC25 NR1I3 SPATA2L ECT2 FBXO32 TPPP3 MKNK2 C5orf58 VEGFB WDFY2 SNTA1 BZW1 PNPLA8 STARD4 ZBTB3 NHERF1 DDX3Y BCOR MXD1 UPK2 YWHAH UBAP1 DCDC2B ADCY3 HVCN1 TRIM35 BCAT1 SLC29A1 SLC7A11 NHERF2 MTURN HRH1 POFUT3 RAB3A LIN7B FLVCR2 TSKS KLHL24 KLF9 OBI1 GAS6 MRPL44 ZBTB43 ZNF579 CXCR1 COX18 CTU1 L3MBTL4 LIF GEM CD55 RPS26 FSAF1 CAMSAP2 SGCZ TG DNAH17 EIF1AY PDCD2L TOGARAM2 WDSUB1 ACVR2A NOL4L FCAR CD8A TRIM65 QPCTL DBP SQLE F3 PFKFB3 GDF15 LIN9 BIN3 SEMA7A BTBD8 MXD3 NRARP FZD2 MAN1A1 CDHR5 SH3PXD2B TMEM86A HHEX CYP2S1 CDK5R1 OSM MCM3 CFAP210 RGCC PEX11G HCRTR1 HTRA1 ADARB1 IL10 AK8 MPPE1 INKA1 FGD4 RRS1 TTLL11 STAT4 CST7 MB21D2 OXSR1 OLR1 ALKBH4 POMGNT2 CD79A RBM38 MXRA7 BMF SMAD6 FAM78A AREG STARD5 NR4A3 CDPF1 DUSP12 BEGAIN ZCWPW2 MRPS2 ZNF296 SLC25A33 HSPA12B NFXL1 SNX20 ICAM5 STMN3 FLT1 LGALS3BP VCAN JMJD6 NDEL1 ANXA3 TBC1D10A GADD45B SOCS3 IFRD1 TARM1 ATP1B1 CXCL5 CTNNAL1 TEAD4 SELENOK PDLIM1 LYPD2 CEBPG S1PR3 RASSF1 FTCDNL1 SRA1 MGAM HSF2BP ATP23 CXorf38 ANKRD22 ZBTB39 CARD9 ETF1 DPYSL2 PPARGC1B BIN1 PODXL2 ENPP2 RASSF7 TRMT6 ARHGEF3 IRAK2 KCTD12 CENPU SPTBN1 CFL2 SEMA4B CLEC12A CKB TOMM40L IRF4 BEX1 AMOTL1 SLAMF8 CA4 DDX20 KLHL21 MARCO KDELR3 ID3 NABP1 BCL2 GRID2IP DYNLT5 LMO2 HPSE2 DNER DUSP7 SHROOM1 SPMIP11 SAAL1 SWT1 NBPF14 LAMB3 KCNS3 SMPDL3A CFAP77 CD82 CRPPA HES1 KNSTRN ST6GALNAC2 TNFRSF18 NLRP6 RASSF3 WDR76 LRRC4C DSE GSTT1 RNF126 IL1RAP REC8 CCL20 CREBRF NR1D1 MAFB SAMD1 COL26A1 TRIM69 CTRC NME4 EFNB1 SP4 ZBTB7B ELL2 SLC2A1 GLTPD2 TSPYL5 KHK AANAT RPAP3 WARS1 IFI27 SLC29A3 C1QA LRP3 PARP16 PLEKHG3 EMP1 XKR6 UTS2 GPR3 CYP27B1 RIPOR3 TEX11 CCDC200 SORCS2 IL1B TMEM132A CXCL2 RUMY2 PTPN7 ANXA9 TREML1 SPHK1 XRCC3 RRAD PLK2 LDLR ABHD10 CLEC10A MMP9 CSRNP1 ZNF792 ILDR1 PPIF EPSTI1 HSPB1 CD180 ANXA1 CTSL MCL1 ASPH DGAT2 RAPH1 TBC1D7 TMEM217 CFAP161 HSD3B7 ST3GAL2 ADRA2B SEMA3F CHI3L1 VSTM1 MMP19 KLHDC7B CIB3 NEU4 PAPSS2 ZNF770 SLC33A2 PHF23 AGPAT5 LY6G5C PYGO2 THNSL2 PANX1 RAD51AP1 CASP9 EREG ATP1B3 NOTCH1 TLNRD1 RGS14 PXT1 TTC9C FCMR NANP ZNF217 RCSD1 RASGEF1B CR1 MXD4 EPAS1 CXCL3 ARHGAP39 ESPL1 GAL3ST2 UBE2L6 NANOS3 FBXO38 CMTM4 CRTAM PLIN5 SOWAHD PRR12 MRFAP1L1 ADGRG3 DGKE NAMPT DBF4 TRIM36 IL6 SLC15A4 CXorf65 ZNF740 RAVER2 ZNF775 FKBP1A APBA1 CCDC9B CEMIP2 RGL1 H2BC21 TPM4 KCNJ15 THBD SLC24A3 RIOX2 CISH NUP42 SUGCT MAP4K1 NCR3 IL36R SULT1A1 SMAD7 FRAT2 MRM1 IVD UTP3 MTSS1 DYNLT4 RRM2 AHNAK ACER1 RNF152 USP27X AHR STK17A GDPD3 MSH2 ATXN7L2 ZBTB6 IRS2 OTUD1 PTGDR2 CHSY1 HIGD1C ZNF395 HAVCR2 KCNAB1 EXT1 UNG AURKC STAT1 COL8A2 CXCL1 C6orf136 TGDS AHDC1 MCOLN2 CCRL2 PRICKLE3 MTHFS CYTIP TNFRSF21 PLLP PLIN4 CHRNE ST6GAL1 ATG4C SELENOS MUC1 TNFAIP6 IBA57 SYN1 MIEF2 MAF AFF3 BMP6 CACNA2D3 DHCR7 ZBTB2 PTGER2 PKP2 CRISPLD2 CD80 ACSL3 SEPHS2 DUSP5 ME1 VMO1 ARVCF OR2B11 FCRL1 NUDT7 UNC119B CLEC4F CASS4 CLMB ZNF626 GSPT2 HBEGF INSL6 SLC1A3 PAQR7 NUAK2 PHLDB1 TACR2 MS4A6A CELA2B NR4A2 CRYBG2 NID1 SDC4 XYLB TCP11L2 NT5M CMTM2 CD1B IPCEF1 MPHOSPH6 PHLDA2 NRIP3 CITED4 SPSB1 TIMM29 EGR2 SMIM35 RUMY1 GPC5 DPH3 DEGS1 MERTK STX1A ARID5B PDE6H BBC3 TAMALIN ZNF574 CPLX1 SGPP2 NUP43 DHRS9 CD5 HS6ST1 TFRC CATIP PRAM1 SEMA6B CRADD H3C4 PIK3IP1 CSNK1A1 PDIK1L TKTL1 PYY NIBAN3 THOC3 FFAR2 SRGN DHCR24 TMEM158 RIPOR1 CC2D2A POU2F2 TMEM88 ST3GAL1 RHOF ZBTB24 HK2 MREG VPS9D1 CX3CR1 NFKBID TNRC6A RPS6KA4 NTHL1 PER2 QPRT GK5 CLN8 SEZ6L NT5DC3 HAPLN3 TUBB ZNF304 PPP1R9B PLAUR SPRY2 CCL2 RNF138 APCDD1 PMEPA1 FOSL2 TYMS ABHD17C DIPK2A FAM124B FGFR1 JAG1 TCHP S100A13 EDNRB TMC8 CACNA1A TRIB1 MAP3K8 SH2D1B TNFSF15 IVNS1ABP DCLRE1B POGLUT3 PTGFRN PHAF1 CDCP1 FAM110B KBTBD8

Column: 41564_2021_1049_MOESM4_ESM.xlsx-SupTable28-Unnamed_2
Caption: Supplementary Tables 2–13,15–17,19–31,33,34,38–53
Genes (22): STAT5A NFKB1 JUN IRF8 STAT5B RELA NFIL3 FOSL1 STAT2 STAT4 RELB IRF7 IRF1 STAT3 BACH1 STAT1 BMAL1 E2F1 SPI1 STAT6 IRF2 BACH2

Column: 41564_2021_1049_MOESM4_ESM.xlsx-SupTable28-Differentially_expressed_genes_that_belong_to_the_enriched_motif_gene_family; 41564_2021_1049_MOESM4_ESM.xlsx-SupTable28-Unnamed_8
Caption: Supplementary Tables 2–13,15–17,19–31,33,34,38–53
Genes (18): STAT3 STAT4 STAT5B BMAL1 FOSL1 STAT1 NFKB1 IRF1 RELB STAT6 SPI1 STAT5A BACH1 RELA E2F1 IRF7 STAT2 IRF2

Column: 41564_2021_1049_MOESM4_ESM.xlsx-SupTable33-Gene_Name
Caption: Supplementary Tables 2–13,15–17,19–31,33,34,38–53
Genes (731): TMEM50A SASH3 PLEKHO1 CEBPD EDEM1 THEMIS2 APOLD1 ZNF710 STPG4 WARS1 PACSIN2 CD53 SIK3 SLC38A6 APOBEC3A AIM2 LLPH CPQ MEF2D SMG7 TREM1 INPP4A RHOF TNK2 HLA-DMA CD55 MRTFA IL1R1 H3-3B RIPOR2 KLF6 METTL9 CMTM6 PLXDC2 TRPT1 MAFB CCDC57 MYO9B QTGAL SMAD3 TKT TRA2B RTL5 APBB1IP STAT6 STK10 DHX57 SDE2 LYZ SPI1 UBE2D3 RETN LGMN MPV17L2 ARHGDIB AP3S2 LGALS3 ZC3H7A SLC22A4 TUBA1C ADAMTS4 S1PR3 BCL2A1 MPHOSPH6 PPP1R15A LYN NCF2 GNLY BLOC1S6 SPMIP3 SUSD6 SH3BP2 S100A11 SLC11A1 SARDH ORAI2 PTPRE VCL PSAP MBP UCP2 CSGALNACT2 EYA3 FMC1-LUC7L2 TBC1D14 FPR3 IFNGR1 MAPK1 EEF1A1 ERGIC1 ZNF592 PTGER2 ZFHX3 IFNGR2 RFX3 CYBB TBCC IER2 ADAT3 WDR37 TXNIP GRB2 CCDC69 RASA3 DECR1 CREM RFX1 WAS GAS7 FYN OTUD1 SCAF11 MTSS1 ZFP36 AQP9 NLRP3 ANTXR2 PPCDC CUX1 SFMBT2 RSRP1 ANKRD30BL STX11 LRRFIP2 IQGAP2 FOXN2 SRSF5 DOCK8 DOK3 GNA12 TXLNB TMEM170B LCP1 PRR14 IRF2BP2 TNFSF8 TGFBR2 CYREN PNKD ZBTB7A PTPRJ HIPK3 ATXN1 NAA38 TAOK3 MINK1 ST8SIA4 KAT8 VPS37C TBC1D22A DDIAS ZNF784 TNFSF13B CYTH1 BCL6 AP5B1 RBM47 ZNF385A MANBAL RNF138 NFKBID XCR1 CREB3L1 KDM1B NACC2 ADAM8 ANPEP ZC3H4 MARCKS PARP8 CLTC C6orf62 GSG1 CELF1 BACH1 GAB2 INPP5D RNF144B SNX10 EPC1 GPR183 RAB3D LAIR1 TBXAS1 ATG7 SIGLEC9 H4C11 ASAH1 PBXIP1 DUSP22 SPIDR CIMAP1A PPP1R15B TMED10 SEC31A ZNF648 THAP2 PDE4B HIPK1 ZFYVE16 MKNK2 SAXO6 ATP6V1A LEPROTL1 GATD3 TACC1 RNF135 TBC1D9 LTA CISH PREX1 DKC1 AGTRAP DHX34 TGIF1 COPG1 POPDC2 PRDM1 VNN2 RASGEF1B LDLR EPM2AIP1 RPL10 SGMS2 TOP3A RAC1 COTL1 IL6R RAB27A PID1 ANXA1 ANKRD42 CD300LB CYRIA MNT RCSD1 BCL2L13 AMZ2 STK4 MYH9 MBOAT1 WIPF1 CXCR4 LGALS2 SMAP2 NLRP6 SPOP TP53BP2 EBLN2 RHBDF2 METTL22 TMEM52B USP3 ARAP1 FUBP1 ARHGAP30 ENTPD1 DDX3X MAP3K7CL SPTLC2 MX2 CYTH4 ITGAX LCP2 C11orf42 PPM1F RAB31 PALLD KSR1 FTH1 IL1B BRCA2 GNAI2 TET2 CIRBP MXD1 IRF8 VCAN DPYSL2 TOM1 OXSR1 CDC42EP3 CHMP4B ELF1 KCNJ15 LITAF TOR1AIP1 ZNF445 CELF2 PLXNB2 DENND4A RFX2 MORF4L1 SFR1 ZNF516 GLRX PGS1 ESYT2 RCBTB2 SMDT1 JAML CHSY1 CSNK1D TCF25 WDFY2 ANKRD13D SRGN TRAPPC3 TAGAP ERN1 CKAP2L CDC42 AKIRIN2 FAR2 TAB2 ADA2 SLC49A4 BCLAF1 SAT1 IL13RA1 TASL CROCC H2BC3 OGDH C10orf105 DOT1L STAG2 PTPN6 CTSB RPL24 TLR4 HNRNPF SLC15A4 STOML2 HSPA8 TMEM43 SLC37A2 FNIP2 BAZ1A RREB1 ATP1B3 LAPTM4A S100A12 RNF19B CXCL8 ATF7IP IGF2R GPX1 DPEP2 NR4A2 CCNL1 CTSZ JMJD1C RNH1 PCNX1 HAVCR2 FNBP1 PPP1R35 CD14 ZFAND5 GPCPD1 CSNK1A1 SPEN NR3C1 CLK1 COQ2 TBC1D10B BCL3 CREB1 ICAM3 LRRFIP1 BTBD19 SSH2 MTF1 USP32 GPBP1 SLC9A1 LMNB1 ZDHHC7 MPEG1 PILRA CYTIP PJA2 PATL2 EHD1 RAF1 DOCK10 BNIP2 CCR5 ADORA3 C9orf72 SLCO3A1 FURIN RNF13 H4C6 LYVE1 MSL1 NSMCE2 GK ERCC1 GALNTL5 NFKBIZ TANK RELL1 TAP1 FYB1 NDE1 SLC15A3 CD86 HSPA1L NRROS CASP10 RASSF2 ACTR3 S100A3 SERTAD2 LPXN ERLIN2 IQSEC1 SP1 PMFBP1 C3AR1 RIC1 LIMK2 CFAP45 MYADM CD164 ARHGAP26 AGRP BORCS6 ABHD2 CCDC88C MDM4 CLN8 JUNB ADAM17 PLEKHO2 SSH1 LYST ARID5B IPMK HCK MNDA POLI MANBA MASTL PPIF RLN3 UIMC1 RHOB RNASET2 ZZEF1 VWF NOD2 TSPAN14 PPP1CB NEDD8 ZFP36L1 LIPC CD9 SH2D3C GSAP STK17B HK2 CAMKK2 RASSF5 TMEM230 KLF9 IQGAP1 GART IL16 KLF7 RAPGEF1 RILPL2 RPS6KA1 RPS16 MGAT1 HSPBAP1 TMED5 RBM39 DEDD2 ZNF267 TNFRSF1A NEDD9 SLC25A25 PTP4A2 USPL1 RGS2 PTPRC HNRNPU DRC8 TTLL4 SLC1A2 CD300E CD44 RGL2 ANKRD10 P2RX4 BCL6B ZNF438 USP48 TRIM27 TBC1D1 KMO EMP3 ELL TSC22D3 SF3B1 FOS DOCK4 NXF1 TLR2 CREB3L4 HLA-DQA1 GABARAP PIK3AP1 CLEC5A TM2D3 RIN3 TFAM CDK19 FLOT1 H3-3A RAB11FIP1 MED11 NCOR2 SGK1 LAMTOR1 MTHFD2 IL10RA ETV6 AMN1 DCTN4 NADK PTGER4 WBP1L FNDC3A ARIH1 ADRB2 CEP170 PPTC7 SETD5 FGD2 REL CD58 PNRC1 BHLHE40 HLA-E LMO2 AKT3 HMGCR CLEC7A CEP63 HIVEP3 BANP CAP1 CEP295NL CKAP4 ARHGAP25 NDRG2 HLA-DRA UPP1 GNAT2 DARS1 MS4A7 TM4SF20 PKM ATG16L2 ZBTB1 FFAR2 NINJ1 PLAUR RCAN1 PIK3R5 PLEC DUSP6 LIMS1 FGD4 NABP1 SH3BP5L EED LRRK2 SH3GLB1 ZNF217 NOTCH2 AKNA PNPLA8 TRIM8 CUBN CAPZA1 TSC22D2 GLIPR2 SLC27A3 FOXO3 BID MCFD2 NFX1 GRK6 ZNF687 POLG2 SIRPD CFAP126 CHD1 RBPJ LHFPL2 RFT1 LSM4 CORO1C YWHAZ ITPRIP SLC19A1 PSMG1 LY86 NAGK HLA-DOA SAMHD1 SLC12A6 SLC2A3 ZNF804A AZI2 GNA13 SLC25A37 TXNDC11 AMDHD2 FRAT1 SYNCRIP FBXL5 KDM3B JARID2 AGTPBP1 ARSG SPAG9 AGER HNRNPA0 MAP1LC3B2 RARA TLE4 STARD7 RHOQ TOB1 CIMAP1B EVI2B MACROH2A1 TK2 SDCBP SELENOO SULF2 UBXN2B ASGR2 H2AC21 PICALM TPD52L2 PPP2R5C MS4A6A TNFRSF1B JMJD6 THEM4 FAR1 TIMP4 MCL1 SHISA5 TGFB1 IFNAR2 SLA SPATA13 MFSD1 ATP8B4 DENND5A SLC6A6 DENND3 LPIN2 SAMSN1 RAPGEF6 STK40 ZNF365 DDAH2 SLC43A2 TGM3 SYTL3 NINJ2 RUBCNL EIF4A1 CD74 MTX1 PTGES3 MAML3 FNDC3B PAG1 DIAPH1 PLEK ADAP1 C6orf47 TMSB4X SLC35A5 RRP12 TMEM167B FGR RIN2 FKBP15 DUSP10 LRRC25 LSP1 IRAK3 MARCO MEGF9 PTK2B UBE2R2 MEFV ARF6 UBXN11 FAM9C MAP3K5 NFYA HIPK2 ESYT1 NAMPT MYG1 ITM2B DMXL2 IRF1 CMIP FAM107B SLC7A7 AKAP13 DUSP1 KYNU SP3 MAP2K3 ST3GAL2 RPS9 RXRA

Column: 41564_2021_1049_MOESM4_ESM.xlsx-SupTable34-Gene_Name
Caption: Supplementary Tables 2–13,15–17,19–31,33,34,38–53
Genes (628): TMSB4X CKAP4 SRGN IFNAR2 LTA VPS37C LMNB1 MKNK2 ZNF784 PJA2 DOCK8 FGD3 RRP12 TLE4 LAMP3 ICAM1 SEMA4D SIRPA ZBTB7B TKT CST7 ZNF687 STAT3 UGGT1 KMT2E MNT CDC42EP3 LIMK2 NAA38 CMIP LRRK2 NUDT5 TOM1 SIGLEC9 IFNAR1 THAP2 RTF2 NQO2 STARD7 BCL6B TYROBP GSK3A BCL6 ZFP36 MAEA APOBR RNPEPL1 C6orf47 TMBIM4 PAG1 ACSL1 OR10P1 QTGAL TGFBR2 ATG7 MEFV TNK2 MATCAP2 AGER PYGL SLC2A3 B4GALT5 ZNF592 RAB11FIP1 MAP2K3 EML4 PPCDC PCNX3 EPG5 MGRN1 XPO6 EVI2B TRABD NLRP6 USP3 LGMN CAPZA1 ARF4 SLC6A6 OGDH DGCR2 TAGAP AGTRAP KCNJ15 USF1 MTHFD2 NEDD9 MPEG1 UBXN2B HSPA6 PLEK ADGRG3 RASSF1 KLF7 PILRA MBD6 TLR2 NFIL3 CD82 GBA1 SDCBP RNF31 ATG16L2 LYN DUSP1 IQGAP1 SMAP2 CCN4 TRPT1 NARF RESF1 ORM2 H3-3B SLC15A4 SERINC3 CDC42SE2 PCNX1 PPP4C CAMKK2 PTGS2 UNC13D PSTPIP1 PTPRJ PACSIN2 ARSG RBM39 NBN ZNF414 MIDN CD55 CMTM6 SLC26A8 PPIF SH3BP5L IQSEC1 ARAP1 PDE9A NMI EED PTK2B RPL10 ZNF217 CEP295NL C5AR2 RUBCNL DAZAP2 YWHAZ METTL22 SLC39A1 SULF2 ZNF365 MAPK1 PTPN22 XCR1 DENND3 CTSD SH2D3C COTL1 ZBED11 NINJ2 CYBB SP3 DOCK4 RPS9 CASTOR1 RTL5 TOP3A ITM2B IL4R RASSF5 BAZ1A CASS4 CELF2 ZFP36L2 RAB7A B9D2 RBM47 NAPRT PIK3AP1 ORAI2 CASC3 ZNF487 ALPK1 LTB4R2 OXSR1 FGD4 HCK PLEC SH3BP5 AQP9 INPP5D NAMPT AMDHD2 UBALD2 SLC15A3 ZDHHC19 CD9 NOD2 ZC3H4 CYTIP BTBD19 ARHGDIB CYFIP2 CCNL1 GPCPD1 IFNGR1 TECPR2 RNF138 MYH9 SP1 ZNF48 ZNF516 JMJD6 SH3KBP1 ZFP36L1 POLD4 NOTCH1 TBC1D14 CRACR2A NCF2 FCGR3B SORL1 PIK3R5 SLC35A4 IER2 VPS37B HIVEP3 SGK1 SPEN ADORA3 SSH2 SPI1 MCL1 GBP5 AIM2 PIK3CB DDIT4 TATDN2 N4BP1 PTPRC TMED5 ISG20 NFAM1 SBF2 PRKCB NADK PLXNC1 CD53 FTH1 CAP1 TNIP1 SLC20A1 CIMAP1A RNF144B FNDC3B USP32 KIAA0513 TMEM167B SLC9A1 RHOF ZC3HAV1 CD300LB RARA MBP PRKCZ RGL2 ZNF648 BCLAF1 PTPRE BCL3 TMEM230 PRCP NPHP4 TUBA1C TACC1 MLF2 NAGK TALDO1 RASA2 ACOT9 RELT CARD19 RAD51B JAML ASPRV1 TRMO RAB10 B2M BORCS6 SLC23A3 ANKZF1 PRR18 PPM1F LAMB3 PHTF1 GPR65 TMCC3 MRPL16 GNAI2 SUSD6 TXNIP SLA ANKRD13A SASH3 PIM2 APOBEC3A PTPN6 STXBP2 RXRA TAP1 TRIM8 TLR4 TNFAIP8 SLC12A6 COQ10B PLEKHG3 RIN3 KLF16 HLA-E CDKN1B TGM3 PDE4B JARID2 MEGF9 AMN1 PITPNA ZNF438 MYADM PLP2 CYB5D2 TSPAN16 PIM3 C6orf62 LRRFIP1 GPBP1 DOT1L ICAM3 GNG2 CEP57 JMJD1C SNX10 BID ZFP91 H2AC21 PICALM AKT1S1 MDM4 CD58 ANPEP ST3GAL2 SIN3A ITGAX DDX3X SLC19A1 SUSD3 CDHR2 FFAR2 EMP3 PLAUR CYP4F3 CEACAM3 TRIB1 TK2 APBB1IP TNFRSF1A RILPL2 PXN GABARAP IER3 PPP1R35 FCER1G RBPJ OSTF1 SLC45A4 ERLIN2 INPP5A DYSF CHD1 CCDC88B CD300A RGS2 RAF1 RAB31 DALRD3 LITAF CISD1 CIMAP1B NXF1 ENTPD1 PNRC1 TNFRSF14 MTMR3 FGR TOR1AIP1 JUNB ELF1 GPR141 TRANK1 UBXN11 EDDM3A IRF2BP2 ZNF394 MXD3 ASAH1 LCP1 EGR3 SORD CA4 LMTK2 C9orf72 MAPK13 NCF1 SNAI3 WAS FOXO3 NDEL1 STAT5B CFAP45 IDO2 RAC2 RCSD1 GLIPR2 UACA GRK6 SRBD1 NABP1 PEAK3 ZNF445 WDR37 C10orf105 GLRX RIPOR2 GNA13 TSG101 MED11 FBRS ZNF429 IRF1 IFNGR2 LIF RHBDF2 ECE1 LAMTOR1 IL12RB1 SAMSN1 PLEKHO2 LPIN2 LEPROTL1 STK4 GMFG BANP MNDA CYRIB PGD ACTR3 ATXN1 RASSF2 KDM3B AP5B1 RALB EFHD2 CXCL8 AKIRIN2 TLR6 IL6R UBE2R2 TANK SPIDR MAFF FAM9C ZNF710 MED18 CXCR2 CPQ MX2 ELL IFITM3 MAP1LC3B2 PRKCD HLA-DMA EPS15L1 FYB1 CHST15 KLF6 SFMBT2 IVNS1ABP TNFAIP2 CYREN KIAA0232 AMPD3 PREX1 DDX28 CXCR4 HSPBAP1 UBE2D3 BCL2A1 RABGEF1 FAM107B STK40 SIAH3 ELF4 NDUFA2 SFT2D1 ZNF267 GATAD2A DARS1 ARHGAP45 CSNK1G2 ARID3A RTN2 ARHGAP26 NEDD8 PTEN HSPA1A S100A11 TSPO PRKAR1A CPEB4 AK2 ESYT1 COPG1 GNG7 MRPS15 MAFB LCP2 IFIT3 GPX1 STAT1 SLC35A5 FES NRBF2 TBC1D22A CLTC BCL2L13 ADAM8 SLC25A37 C3AR1 HCLS1 DHRS12 AGRP FAR1 RNASET2 ETF1 TWF2 HK2 LSP1 CLIC1 ATP8B4 FPR2 PGS1 SLC25A19 NFYA SEC14L1 CSNK1D TRAF3IP3 CCDC69 EYA3 SLC11A1 DGAT2 MYO9B SERPINA1 ANKRD11 LYST ABHD2 NFKB2 DNAJC5 PLCG2 LYVE1 CNPY3 AP1G1 CSGALNACT1 SH3BP2 ALOX5AP S100A12 SELPLG USP20 ADGRE3 CEP63 SYTL3 AP1M2 TNFRSF1B STX11 WARS1 MMP9 IRF2 UCHL5 CDV3 ARHGAP25 TET2 ANKRD13D CSF2RB LASP1 ZDHHC18 RAB27A MPV17L2 CCDC12 WTAP MFN2 PHC2 PDLIM7 DHRS7B GK SEC31A H3C6 NUAK2 RBM23 IGF2R FIG4 DDX60L CPD THEMIS2 COL4A1 STK10 PTGES3 GAB2 CYTH4 CNTN2 DENND5A PTP4A2 YME1L1 ACTN1 TMEM154 BCKDK RAPGEF6 SLC9A8 H3-3A MAPKAPK3 PADI2

Column: 41564_2021_1049_MOESM4_ESM.xlsx-SupTable47-ReportedGene
Caption: Supplementary Tables 2–13,15–17,19–31,33,34,38–53
Genes (15): TNFSF15 SIGLEC5 BBS9 RIPK2 SYN2 BATF3 RAB32 LACC1 CCDC88B CTSB MED30 IL12B IL23R NOD2 BHLHE40

Column: 41564_2021_1049_MOESM4_ESM.xlsx-SupTable49-ReportedGene
Caption: Supplementary Tables 2–13,15–17,19–31,33,34,38–53
Genes (59): FRK SYT16 CELSR2 ST3GAL4 MC4R RASIP1 IRF2BP2 LIPC SUGP1 ACKR1 GCKR MSL2 NCAN CABP1 LEPR SNTB1 CADM3 HLX CR1 CHLSN RORA LPL HLA-DQB1 HPN CETP FADS1 PLA2G6 HECTD4 PLA2G15 TRIB1 CTSB IL38 CRP BAZ1B GCNT4 HNF1A JMJD1C BMAL1 ADAR HNF4A ABCG8 PLTP HLA-DRA BRAP FADS2 FTO PPP1R3B HBB ABCG5 APOC1 ZNF644 STAG1 KDF1 HLA-C SLC44A4 LIPG RSPO3 NAV2 PABPC4

Column: 41564_2021_1049_MOESM4_ESM.xlsx-SupTable50-Unnamed_5
Caption: Supplementary Tables 2–13,15–17,19–31,33,34,38–53
Genes (12): ST3GAL4 PLA2G15 HLA-DRA STAG1 KDF1 ADAR FADS1 FADS2 CELSR2 CETP CHLSN PLA2G6

Column: 41564_2021_1049_MOESM4_ESM.xlsx-SupTable51-ReportedGene
Caption: Supplementary Tables 2–13,15–17,19–31,33,34,38–53
Genes (163): KIF3A TNFAIP3 CD86 ACTL9 EDEM2 LPP DLD TRAF1 LRRC32 ZFP36L1 CCR4 IL2RA PLCL1 ATG16L1 TCF4 CD247 ORMDL3 DENND1B UBASH3A HCK ITGAM ADCY3 RIPK2 MERTK CCR6 KLRC4 HORMAD2 ICOSLG FCGR2A EOMES JAK2 DKKL1 SERINC3 BCO2 IL5RA ABO HLA-C REL DNMT3B IL33 UBE2D1 IL12B KIAA0319L AFF3 SPRED2 SP140 UNC13A BAZ1B CREM EXTL2 CRTC3 RBPJ TRAF3IP2 PUS10 IL10 CALM3 IFIH1 RGS14 EVI5 SEMA6A RUNX3 HBB CD80 NDFIP1 EMSY LBH FUT2 PROC WDR36 BATF INAVA HLA-DRA OLIG3 ELMO1 KIF21B MTMR3 HLA-B IL13 ADAM30 HLA-DQB1 BORCS5 SMAD3 LCE3D HPSE2 STAT4 PTGER4 IL33R TBKBP1 PXK TAB1 MALT1 BACH2 CTLA4 DNMT3A GPR35 NKX2-3 OTUD3 HLA-G CADM3 FLG TNIP1 CPEB4 PTPN2 CSK STAT3 OVOL1 PRDM1 PSMG1 MACIR PLEK HLA-DQA2 BTNL2 EXOC3 TNFSF11 ERAP1 CRP CD58 IRGM UBE2L3 ACKR1 CDKAL1 MMEL1 CR1 IRF8 FEN1 TMEM258 GNA12 DDX6 UCN IL23R PROCR BLK ZMIZ1 GPR65 CXCR5 HLA-A VAMP3 HLA-DQA1 NFKBIZ TSLP HLA-DRB1 ITGAL JAZF1 ETS1 CLEC16A PDE4D GSDMB TAGAP TYK2 SOCS1 CCL21 NOTCH4 MST1 NOD2 THADA MPV17L2 FCER1A RGS1 PRDX5 GLT6D1 IL7R CD40 YDJC

Column: 41564_2021_1049_MOESM4_ESM.xlsx-SupTable52-Unnamed_5
Caption: Supplementary Tables 2–13,15–17,19–31,33,34,38–53
Genes (30): KLRC4 PTGER4 CCR6 FEN1 PLCL1 AFF3 ADCY3 DDX6 ICOSLG HLA-DRA UBE2L3 FCER1A GSDMB ATG16L1 TYK2 GNA12 HCK CPEB4 RGS1 TMEM258 YDJC MERTK RGS14 OVOL1 PSMG1 PDE4D TRAF3IP2 CSK IRGM HLA-A

Column: 41564_2021_1049_MOESM15_ESM.xlsx-3b-Unnamed_1
Genes (8): BMAL1 RELB FOSL1 STAT1 E2F1 NFKB1 IRF7 STAT5A

Column: 41564_2021_1049_MOESM14_ESM.xlsx-2b_gran-Ens
Genes (228): THAP7 OASL NLRC5 ADCY3 TNFSF10 LILRA5 SERTAD2 PDCD1LG2 BRAT1 UBR1 CFAP45 ZNF684 RUBCN NDUFS8 ISG20 SERPINB6 LHFPL2 XYLT1 HOXA1 ATL2 WSB2 GBP5 TRIM21 IFIT5 XRN1 CD177 CYB561 ZNF83 KREMEN1 KCNJ15 POLR2I DUSP3 SUSD3 HEBP1 APOL2 SAMD9L VRK2 PML GBP4 MSRB1 SYCE3 RMI2 TRIT1 ERLIN1 PLSCR1 ABCA1 PLGRKT KIAA0930 PARP14 CMTR1 HOXA2 BTN3A3 PLEKHG2 TARS1 RPL18A OAS1 MFNG TULP2 ZNF395 STAT2 DHX58 CASP1 CXCL8 SEMA6B ACSL3 TNFAIP6 VSIG10 ZNF219 GALM RNF222 GNGT2 PIM3 ANKRD22 PIK3AP1 LPCAT1 KSR1 HMOX1 VPS18 STAT1 TRIM69 RHBDF2 LARP1 RAB19 RUNX1 MED12L PLAAT4 HVCN1 SLC27A3 IFI16 KIAA0040 EIF4G3 PSTPIP2 LGALS9C MIMS1 EPG5 FRMD4B SAMSN1 MAP7D1 IFI44 ABI3 IL18RAP ETV7 MT2A SLC46A2 LGALS8 EPSTI1 GBP3 CD59 MTHFD2 IRAG1 LIMK1 ASPHD2 TEKT2 BHLHE40 CHRNB1 RHOQ MYBPHL CCL2 IFI35 DDX60 RSAD2 XAF1 TSPOAP1 SHISA5 DBP GBP6 AKAP13 POLR3E AKT1 CABIN1 GRAMD1C SLC26A8 TBC1D15 ERI1 RMND5A NOD2 KIAA1958 TRPM2 RHOF ARMC2 DHRS9 MOV10 BST2 GUSB LMNB1 CMPK2 MAPK14 DAPP1 HLA-DRB5 DUSP5 AGRN UBALD2 IRF2 CLEC4D RNF213 COL13A1 NUCB1 CNGB1 NAB2 SMARCAL1 ISG15 LY6E NASP TRIM38 APOL6 DRC1 CD274 LIPA DLG5 TBC1D8 CASP4 BANP IZUMO4 GBP2 TDRD9 TP53RK BAK1 RAPGEF1 C2CD2L ABCG1 CNDP2 KATNBL1 VAT1 SRF HERC5 DDX60L SECTM1 RHOB IL2RB RNMT APOBEC3G GLOD4 UBXN11 STN1 APOL1 SPINK4 NHLRC3 PXT1 CLMB GSDMD CD48 RNASE6 STRN4 BATF2 FUZ CD69 TMX3 STX17 MX1 AZI2 SLC49A3 IFI6 OR52K2 SP140L STOML1 RANGAP1 LUC7L PPM1F ATP9A NCOA7 IFITM3 COQ8A IRF7 DNAJC1 NRN1 AFF1 AIM2 SMARCD3

Column: 41564_2021_1049_MOESM14_ESM.xlsx-2b_gran-Gene
Genes (231): GBP3 OASL SAMSN1 APOL1 LMNB1 RHOB STRN4 MYBPHL RAPGEF1 COL13A1 THAP7 DAPP1 XRN1 MT2A MIMS1 BANP TRIT1 UBR1 LUC7L VPS18 DDX60L SLC27A3 AZI2 ABI3 ERI1 VAT1 KATNBL1 CCL2 SYCE3 TULP2 LY6E RAB19 SUSD3 DDX60 TRIM38 RANGAP1 STAT2 KIAA1958 LARP1 HOXA1 SP140L CHRNB1 IFI44 KIAA0040 PLAAT4 IFI35 OR52K2 IFI6 TNFAIP6 HERC5 RNF222 TRIM21 AIM2 KSR1 ISG20 GLOD4 DUSP3 SLC26A8 PDCD1LG2 APOL2 APOL6 MAP7D1 LPCAT1 XAF1 CLEC4D ABCA1 TEKT2 STN1 RHOF IRF2 ABCG1 MAPK14 GUSB ISG15 CASP1 KIAA0930 LGALS9C MX1 CMPK2 C2CD2L POLR3E POLR2I UBXN11 ZNF395 FUZ KREMEN1 BTN3A3 NRN1 TRPM2 CFAP45 PARP14 IFIT5 MSRB1 CD177 PIK3AP1 GNGT2 GBP2 AFF1 TNFSF10 GALM STAT1 NOD2 PPM1F RHOQ SPINK4 LIPA DBP RMND5A ANKRD22 SLC49A3 LIMK1 KCNJ15 RNASE6 DHX58 OAS1 ASPHD2 NAB2 BHLHE40 PLSCR1 EIF4G3 TBC1D15 SMARCAL1 RUBCN CD59 IRF7 TSPOAP1 CABIN1 ADCY3 GSDMD GRAMD1C ATL2 IL18RAP PSTPIP2 STX17 HEBP1 PLEKHG2 SERPINB6 RHBDF2 RMI2 RPL18A VSIG10 HOXA2 RUNX1 IFITM3 ARMC2 H2AC18 DUSP5 ATP9A EPSTI1 EPG5 HMOX1 STOML1 CNDP2 DNAJC1 TRIM69 NLRC5 GBP5 BST2 HLA-DRB5 IRAG1 TMX3 WSB2 BRAT1 NDUFS8 IZUMO4 NUCB1 CD274 LHFPL2 CASP4 HVCN1 ZNF83 MTHFD2 MFNG BAK1 ETV7 CNGB1 ZNF684 SHISA5 ZNF219 TP53RK MOV10 SEMA6B GBP6 APOBEC3G NASP SERTAD2 BATF2 CMTR1 FRMD4B DRC1 VRK2 AKAP13 AGRN IFI16 TARS1 ACSL3 MED12L PIM3 SLC46A2 SMARCD3 GBP4 COQ8A UBALD2 SECTM1 CYB561 TBC1D8 XYLT1 RSAD2 DHRS9 AKT1 IL2RB DLG5 RNMT NHLRC3 LGALS8 CXCL8 PLGRKT PML CD69 CD48 CCL4 NCOA7 SAMD9L RNF213 PXT1 SRF TDRD9 ERLIN1 SIGLEC5 CLMB LILRA5

Column: 41564_2021_1049_MOESM14_ESM.xlsx-2b_mono-Ens
Genes (98): PDCD1LG2 KLHL2 DDO TRIM69 PHOSPHO1 IL10 ZBTB9 SPON2 MAP1LC3B2 FCAR LY9 DGAT2 MGAM GIMAP4 TRMT6 PHLDA1 ACOD1 TSNARE1 AIM2 WARS1 ADARB1 CMTM4 MIS18BP1 MRPL44 BCL6 CACNA2D3 CDCA4 TMEM255B TG MCM8 LHFPL2 MS4A4A FLVCR2 CFAP45 KCNJ15 CMTR2 FAM124B ABI3 NFIL3 H2BC5 CD80 MTHFD2 PLAAT3 CD38 DHRS9 OSM EREG RNF138 IER2 MCL1 CASS4 KAZALD1 IRAK2 CLEC4E PRR16 ADGRD1 MPPE1 PDK4 DPYSL2 PRXL2B PLEKHG3 CD274 SGK1 APOL1 CMTM2 MCTP2 SEMA6B VCAN CD82 MS4A1 RIPOR1 DUSP5 ENPP2 H2BC21 GBP2 HLX STARD4 NANOS3 STARD5 KREMEN1 NRIP3 MTSS1 SGSH CYP2S1 ABHD10 SPRED2 ABCA1 ANKRD9 REC8 H3C4 RHOF ZBTB43 CLN8 ANPEP IL1B GBP5 LAP3 TGM2

Column: 41564_2021_1049_MOESM14_ESM.xlsx-2b_mono-Gene
Genes (99): IL1B ACOD1 NRIP3 PHOSPHO1 H2BC5 TMEM255B MIS18BP1 VCAN CLN8 TRIM69 SGK1 CMTM4 TRMT6 CFAP45 MPPE1 RNF138 TSNARE1 MCL1 TGM2 MS4A1 PLEKHG3 MAP1LC3B2 CD38 ENPP2 MTSS1 SPON2 CACNA2D3 GBP2 NANOS3 AIM2 ANKRD9 GBP5 LAP3 ZBTB9 MTHFD2 GIMAP4 PRR16 DPYSL2 FLVCR2 MGAM ZBTB43 MCM8 DDO KLHL2 ADARB1 DUSP5 HLX PDCD1LG2 CASS4 ABI3 IRAK2 IL10 CMTR2 MS4A4A ABHD10 LY9 CDCA4 ABCA1 FAM124B TG H2BC21 STARD4 CMTM2 IER2 LHFPL2 CD80 KREMEN1 DGAT2 SEMA6B MRPL44 KAZALD1 APOL1 SPRED2 CLEC4E STARD5 SGSH CD82 OSM NFIL3 PDK4 CD274 FCAR PRXL2B H3C4 PLAAT3 MCTP2 H2AC8 DHRS9 ANPEP KCNJ15 EREG REC8 PHLDA1 RHOF RIPOR1 ADGRD1 WARS1 BCL6 CYP2S1

Column: 41564_2021_1049_MOESM14_ESM.xlsx-2c_gran-Ens
Genes (183): SERTAD2 TEKT2 MT2A MIMS1 RUBCN NASP GALM PARP14 BHLHE40 SMARCD3 RNF213 DNAJC1 LHFPL2 MAPK14 STAT2 STAT1 PIM3 HMOX1 GBP3 SECTM1 OR52K2 SRF PLGRKT BST2 BRAT1 XRN1 RSAD2 NRN1 IFIT5 LPCAT1 MOV10 RUNX1 GBP2 PDCD1LG2 STRN4 ISG15 KIAA0040 APOL1 UBALD2 CASP1 PLAAT4 RANGAP1 TRIM21 VPS18 RMI2 WSB2 XYLT1 NOD2 KREMEN1 RHOQ SYCE3 ARMC2 DBP CNDP2 ATP9A AZI2 STN1 CXCL8 KIAA1958 CD59 SHISA5 LIPA SAMSN1 THAP7 ATL2 APOL6 DDX60 IZUMO4 AFF1 UBR1 GBP5 TRIM38 CYB561 GSDMD MSRB1 NCOA7 NAB2 STX17 PIK3AP1 BANP SLC27A3 MED12L OAS1 RPL18A PLSCR1 XAF1 RAB19 DDX60L TSPOAP1 TULP2 CABIN1 GBP4 VRK2 CD274 IFI35 NUCB1 GBP6 CHRNB1 VSIG10 GRAMD1C FRMD4B AIM2 APOL2 DHRS9 PPM1F CASP4 CFAP45 LIMK1 IRF2 IFI16 BATF2 RMND5A NDUFS8 CMPK2 IFI6 CLEC4D BAK1 ERLIN1 LMNB1 UBXN11 SP140L TNFSF10 ACSL3 ABCG1 ADCY3 PSTPIP2 LARP1 MTHFD2 ZNF684 TBC1D8 ISG20 AGRN ETV7 RHOF RHBDF2 MFNG CLMB SMARCAL1 COQ8A LUC7L OASL RAPGEF1 STOML1 AKT1 HERC5 KIAA0930 APOBEC3G C2CD2L EPG5 ZNF219 EIF4G3 DHX58 SLC26A8 KCNJ15 RHOB POLR2I SAMD9L ERI1 CCL2 RNF222 ANKRD22 DAPP1 CMTR1 TRIM69 RNMT DUSP5 POLR3E NLRC5 LY6E KATNBL1 ABCA1 VAT1 EPSTI1 IFI44 MAP7D1 PLEKHG2 HEBP1 TNFAIP6 TMX3 GLOD4 TARS1 KSR1 PML

Column: 41564_2021_1049_MOESM14_ESM.xlsx-2c_gran-Gene
Genes (184): LIPA PIM3 TRIM38 DDX60L XAF1 LPCAT1 ERI1 TNFSF10 ATL2 SHISA5 RMI2 PSTPIP2 KIAA1958 RMND5A TRIM21 SERTAD2 CXCL8 STX17 GBP5 MFNG DAPP1 RNF222 RAB19 C2CD2L WSB2 IRF2 ARMC2 NAB2 ANKRD22 ISG20 FRMD4B GALM GBP4 POLR3E OASL SAMSN1 RSAD2 NCOA7 MIMS1 VPS18 POLR2I AKT1 RPL18A STAT2 IFI35 LY6E VSIG10 CNDP2 AGRN HERC5 KSR1 MED12L CASP1 PLAAT4 ERLIN1 PIK3AP1 MAP7D1 SLC26A8 KIAA0930 VAT1 CASP4 PPM1F RUBCN LIMK1 IFIT5 IFI16 SRF AZI2 SAMD9L GSDMD THAP7 OAS1 TARS1 BATF2 ETV7 COQ8A BST2 MOV10 CABIN1 BAK1 APOL2 RHOB CYB561 RHBDF2 SP140L XRN1 PLGRKT TEKT2 HMOX1 DUSP5 MTHFD2 RNMT ZNF219 ATP9A CLEC4D RHOQ DBP LHFPL2 ADCY3 SMARCD3 LMNB1 NRN1 UBALD2 PLSCR1 BHLHE40 NASP EIF4G3 BANP DHRS9 SYCE3 CMTR1 UBR1 APOL1 TSPOAP1 RHOF GBP6 IFI44 STRN4 SLC27A3 PLEKHG2 DHX58 KREMEN1 TBC1D8 MT2A CMPK2 KATNBL1 MAPK14 NDUFS8 XYLT1 CHRNB1 DDX60 TRIM69 HEBP1 EPSTI1 ZNF684 SECTM1 IFI6 KCNJ15 ACSL3 LARP1 ABCA1 SMARCAL1 ABCG1 STAT1 CCL2 NLRC5 CFAP45 RNF213 MSRB1 OR52K2 CD59 AFF1 STN1 SIGLEC5 TMX3 CLMB BRAT1 RANGAP1 NUCB1 KIAA0040 EPG5 GBP2 APOL6 GBP3 TNFAIP6 DNAJC1 APOBEC3G PML AIM2 LUC7L PARP14 STOML1 CD274 GRAMD1C RUNX1 NOD2 ISG15 RAPGEF1 IZUMO4 VRK2 GLOD4 TULP2 PDCD1LG2 UBXN11
